Paper: PMC6288761
Source: Rummagene, which extracts columns of genes from supplementary tables. Genes are given as human symbols even where the study used another organism, and not in the table's order.

Column: 10-1055-a-0721-1747.nxml-Supplementary_Table_1-Unnamed_0; 10-1055-a-0721-1747.nxml-Supplementary_Table_4-Gene
Caption: which consisted of 18 genes, and 220 amplicons (Ion AmpliSeq Custom DNA Panel) ( **Supplementary Table 4**)  Targeted regions of the 18 genes explored by the AmpliSeq custom panelKRASTP53CDKN2ASMAD4GNASRNF43BRAFPIK3CASTK11IDH1CTNNB1MAP2K4TGFBR1TGFBR2ARID1ASF3B1RBM10KDM6A
Genes (18): ARID1A, BRAF, CDKN2A, CTNNB1, GNAS, IDH1, KDM6A, KRAS, MAP2K4, PIK3CA, RBM10, RNF43, SF3B1, SMAD4, STK11, TGFBR1, TGFBR2, TP53
